Gene lists read by software from the paper's tables and supplementary files (Rummagene). Names were converted to human gene symbols, whatever the organism studied; row order is not kept.

Genes (13): BRAF, BRCA2, TP53, EGFR, FBXW7, NOTCH1, PIK3CA, NRAS, MET, KRAS, APC, CTNNB1, KIT
Column: Table_1.docx-1-Gene
Caption: Systems (Illumina Inc., San Diego, CA, USA) at a median coverage of 200X ( **Table S1**)  Click here for additional data file

Genes (6): BRCA2, EGFR, KRAS, BRAF, BRCA1, CHEK2
Column: Table_1.docx-10-Expected_Variant
Caption: Systems (Illumina Inc., San Diego, CA, USA) at a median coverage of 200X ( **Table S1**)  Click here for additional data file

Paper: PMC10040847
